Paper: PMC7492522
Source: Rummagene, which extracts columns of genes from supplementary tables. Genes are given as human symbols even where the study used another organism, and not in the table's order.

Column: Data_Sheet_1.DOC-2-Name
Caption: Based on the CDS analysis of human OC-2 gene, exon 1 (**Table S1**)  Click here for additional data file
Genes (5): FGF2, VEGFA, GAPDH, HGF, BCL2
